Paper: PMC10995328
Gene lists read by software from the paper's tables and supplementary files (Rummagene). Names were converted to human gene symbols, whatever the organism studied; row order is not kept.

Column: Table_2.xlsx-Sheet1-Unnamed_0; Table_3.xlsx-Sheet1-Data2_Matheylation_probes_labelled_with_k-means_cluster_groups_to_create_preranked_lists_for_IPA_analysis
Genes (587): ABCA6 ABCC6 ABHD14B ABLIM2 ACADSB ACER1 ACSL6 ACSM1 ACTG1 ADAM23 ADAMTSL1 ADAMTSL4 ADIPOR2 ADORA3 AFF1 AFF4 AGPAT1 AK4 AKAP7 ALDH1B1 ALG1 ALG13 ALG2 ANAPC7 ANKRA2 ANTXR2 AOPEP AP1AR AP1M2 ARGLU1 ARHGAP12 ARHGEF9 ARID4B ARMC2 ARV1 ASB13 ASIC1 ASPH ASTE1 ATF2 ATF6 ATP2A2 ATP2A3 ATP5F1B ATRN AVL9 BAIAP2 BCAS3 BCL2L1 BET1L BGLAP BIRC5 BMP2K BPI BPNT2 BRMS1L BRPF3 C12orf43 C15orf62 C17orf67 C19orf73 C1QTNF12 C1QTNF3 C1R C1orf21 C1orf216 C1orf53 C1orf56 C3orf22 C5 CAB39L CACNA1G CACNA2D3 CACTIN CAND1 CBLB CBX8 CCDC15 CCL23 CCND3 CD22 CD274 CDHR3 CDIN1 CDKL1 CDYL2 CEACAM8 CENATAC CEP104 CEP57L1 CEP68 CFAP44 CFL2 CHAD CHI3L1 CHKB CKB CLCN2 CLCN6 CLOCK CNIH4 CNMD CNOT1 COA7 COL23A1 COL6A2 COLQ CORO1C CPA3 CPEB2 CPT1A CRIP3 CRISPLD2 CRTAP CSPP1 CTBP1 CTSG CTSW CUEDC1 CXorf65 CYBRD1 CYP20A1 CYSLTR1 DACH1 DDHD1 DDI2 DDX3Y DDX59 DENND1A DENND2C DEPDC7 DERA DESI1 DHX32 DHX33 DIRAS1 DMRTC1 DNAJC14 DNHD1 DNM3 DNPEP DOK4 DPM3 DSTYK DTX3 DUSP7 E2F7 E4F1 EBI3 ECHDC3 EHD3 EIF1AY EIF4A1 EIF4G3 ELANE ELF4 ELL3 ELN EMP1 ENPP2 EPS8 EPSTI1 ERMN ESYT2 ETV7 EWSR1 EXD3 EXOC6 F13A1 F8 FAM110C FAM174B FARSB FBLN5 FBP1 FBXO15 FBXO3 FBXW9 FCER1A FCRL5 FEM1A FKBPL FLCN FLNB FOXF1 FRG1 FRMD4A FXYD2 FXYD7 FZD3 G6PC3 GAL3ST4 GALNT14 GDF11 GEMIN8 GGNBP2 GGT6 GLB1L GM2A GMPR GNA12 GNB1 GPATCH11 GPER1 GPNMB GPR135 GPR150 GRAP GTF2IRD1 H4C1 HADH HADHA HAUS7 HBD HDAC11 HECTD1 HGSNAT HIBCH HIPK1 HIPK2 HKDC1 HMGN2 HNRNPLL HPGDS HTRA1 ICE2 IDO2 IFNG IFT140 IFT80 IFTAP IGSF9 IKBIP IL12RB2 IL1R1 IL1RAP INF2 ING5 INO80B ISCA1 KANK1 KAT6B KCNAB3 KCNH2 KCTD10 KCTD17 KCTD9 KDM1B KIAA0586 KIAA1143 KIF19 KIFC3 KIR2DL4 KIR2DS4 KLHL5 KLRG1 KMT5A KRT19 KRTAP19-1 KSR1 LAMA5 LAPTM4B LARGE1 LAX1 LDHD LGMN LGR6 LHFPL6 LIM2 LINGO2 LNPEP LRPPRC LRRC28 LRRC41 LSS LY6K LZTS1 MACROH2A2 MAGEL2 MANEA MAP3K12 MAP4K2 MAPK15 MCM4 MCTP2 MCTS1 MDH2 MDM2 MEAK7 MED13L MED23 MED29 METTL2A MFN1 MGAT5B MICAL2 MICALL2 MIPEP MITF MLEC MMACHC MMP11 MMS22L MREG MROH8 MRPL30 MRPL49 MRPS11 MRTFB MSI2 MTA3 MTBP MTMR4 MXRA7 MYBL1 MYO1A MYO1C MYO7A NAA30 NAALADL1 NANOS3 NAP1L2 NCALD NCR3 NDRG1 NDRG4 NEK1 NEURL3 NIPSNAP1 NLRC3 NOLC1 NR4A3 NRGN NSD2 NSD3 NSRP1 NT5C3B NT5DC2 NT5E NUP160 NUP188 NUPR1 ODAD3 OLFM1 OLFM4 OR5L2 ORC4 ORM1 ORM2 OSBPL3 OSCP1 P4HA2 PABIR3 PABPC1L PAGE2 PAIP2B PALD1 PARP2 PARS2 PASK PAXBP1 PCCB PCDHGA2 PCYOX1 PDCL3 PDK4 PFKFB3 PGK1 PGM5 PGPEP1 PHF20 PHF20L1 PHLDA1 PHLDA2 PIEZO2 PKD1 PKD2 PLAAT2 PLEK2 PLPP3 PLPP7 PMFBP1 PODXL POLDIP2 POLR3H POM121 POP1 POPDC2 PPAT PPIL2 PPP1CB PPP1R26 PRDX2 PRKAR1B PRKAR2B PROCR PRPS2 PRSS23 PSMC2 PTPDC1 PTPN13 PTPN7 PUS7 PVR PXYLP1 PYGM RAB42 RAD51C RALGPS1 RANBP3 RBM23 RBM4 RBM47 RBMX RECQL5 RFLNB RFXAP RGS9 RMND1 RNASE1 RNF157 RNF213 RNH1 ROM1 ROPN1L RPL10 RPL37A RPS4Y1 RPS4Y2 RUNDC3A S100B SAMD3 SASH1 SAT2 SBF2 SCAMP4 SCARF2 SCD5 SCML1 SDCCAG8 SDS SEL1L SEMA4F SEPSECS SESN3 SFXN4 SGMS2 SH2D1B SIPA1L1 SIPA1L3 SKA2 SKP1 SLAMF6 SLC10A7 SLC25A13 SLC25A51 SLC31A1 SLC33A2 SLC35A3 SLC35E4 SLC36A4 SLC37A3 SLC39A11 SLC4A1 SLC4A11 SLC67A1 SLC7A8 SLC9B1 SLF1 SLITRK4 SLPI SMAD2 SMC1A SMN2 SMOC1 SMTN SNCA SNX21 SNX7 SOX4 SPATA32 SPDYE5 SPIN3 SPRY2 SREK1IP1 SRGAP2 SRPK1 SSH1 STAU2 STIM2 STRBP STT3A SYNM SYT15 TAF9B TBC1D9B TBCD TBX10 TCAF2 TCEAL1 TCEANC TCTA TDRD3 TEKT4 TEX101 TGFB3 TGM1 THAP5 TIMD4 TLCD3B TMED6 TMEM125 TMEM135 TMEM156 TMEM245 TMEM25 TMEM38A TMPO TMPRSS13 TMSB15B TNFRSF11A TNFRSF9 TNIK TOLLIP TONSL TOR1AIP2 TOX TPM3 TPRG1L TRABD2A TRAF6 TREM2 TRIB2 TRIM24 TRIM62 TRIM7 TRIP6 TRMT2A TSGA10 TSHZ2 TSKS TSPYL2 TTC8 TUBB8 TUBGCP4 UBE2V1 UBE3B UBQLN1 UBXN8 UGT8 UPK1A URB1 USF3 USP21 UTY VAMP4 VIRMA VPS26C VSIG10L WBP4 WDR33 WHRN WNT6 XRRA1 YTHDC1 ZAN ZBTB46 ZCCHC7 ZFP14 ZFR2 ZFY ZNF177 ZNF226 ZNF239 ZNF318 ZNF347 ZNF442 ZNF462 ZNF469 ZNF506 ZNF528 ZNF584 ZNF697 ZNF738 ZNRF3 ZSWIM5 ZW10

Column: Table_7.xlsx-Sheet1-Statistically_significant_methylation_probes_of_Data2_that_overlap_with_genes_of_interest_of_Data1
Genes (483): ABCA6 ABHD14B ABLIM2 ACADSB ACER1 ACSL6 ACTG1 ADAMTSL1 ADAMTSL4 ADORA3 AFF1 AGPAT1 AHSP AKAP19 AKAP7 ALDH1B1 ALG1 ALG13 ALOX15 ANAPC7 ANKDD1A ANKRA2 ANTXR2 AOPEP AP1AR AP1M2 ARGLU1 ARHGAP12 ARHGEF9 ARID4B ARMC2 ARV1 ASB13 ASIC1 ASPH ASTE1 ATF2 ATP2A2 ATP2A3 ATP5F1B ATRN AVL9 BAIAP2 BCAS3 BCL2L1 BET1L BGLAP BIRC5 BMP2K BPI BPNT2 BRMS1L BRPF3 C12orf43 C15orf62 C1QTNF12 C1QTNF3 C1R C1orf216 C1orf53 C1orf56 C3orf22 CACNA1G CACNA2D3 CACTIN CAND1 CBLB CCDC15 CCL23 CCND3 CD22 CD274 CDHR3 CDIN1 CEACAM6 CENATAC CEP57L1 CEP68 CFAP44 CFL2 CHAD CHI3L1 CHKB CLCN2 CLEC4C CLOCK CNMD CNOT1 COA7 COL23A1 COL6A2 COLQ COMP CPA3 CPEB2 CPT1A CRTAP CSPP1 CST2 CTBP1 CTSG CTSW CXorf65 CYBRD1 DAAM2 DACH1 DDHD1 DDX3Y DDX59 DENND1A DENND2C DEPDC7 DERA DESI1 DHX32 DIRAS1 DNAJC14 DNHD1 DNM3 DNPEP DOK4 DSTYK DUSP7 E2F7 E4F1 EBI3 ECHDC3 EIF1AY EIF4A1 EIF4G3 ELANE ELL3 ELN ELOVL7 EMP1 EPS8 EPSTI1 ESYT2 EXOC6 F8 FAM174B FARSB FBLN5 FBP1 FBXO15 FBXO3 FBXW9 FEM1A FKBPL FLCN FLNB FOXF1 FRG1 FRMD4A FXYD2 FXYD7 FZD3 G6PC3 GAL3ST4 GEMIN8 GGNBP2 GGT6 GLB1L GLYATL1 GMPR GNA12 GNB1 GPATCH11 GPER1 GPNMB GPR135 GTF2IRD1 H2AC1 HADH HADHA HAUS7 HBD HDAC11 HGSNAT HIBCH HIPK1 HIPK2 HKDC1 HPGDS HTRA1 ICE2 IDO2 IFNG IFT80 IFTAP IKBIP IL12RB2 IL1RAP INF2 ING5 IPO11 ISCA1 ITGAD KAT6B KCNAB3 KCTD10 KCTD17 KCTD9 KDM1B KIAA0586 KIAA1143 KIF19 KIFC3 KIR2DL4 KIR2DS4 KLHL5 KLRG1 KRTAP19-1 KSR1 LARGE1 LAX1 LCE3A LDHD LEP LGMN LGR6 LHFPL6 LIM2 LIPC LNPEP LZTS1 MACROH2A2 MANEA MAP4K2 MAPK15 MCM4 MCTP2 MCTS1 MDH2 MDM2 MEAK7 MED13L MED23 MED29 MEIS1 METTL2A MFN1 MGAT5B MICALL2 MIPEP MITF MLEC MMP11 MMS22L MROH8 MRPL30 MRPL49 MRPS11 MRTFB MSI2 MTA3 MTMR4 MYBL1 MYO1A MYO1C NAA30 NAALADL1 NANOS3 NCALD NCR3 NDRG4 NECAB2 NEK1 NEURL3 NIPSNAP1 NLRC3 NOLC1 NSD2 NSD3 NT5C3B NT5DC2 NUPR1 ODAD3 OLFM1 OR5L2 ORC4 OSBPL3 OSCP1 PABIR3 PABPC1L PAGE2 PAIP2B PALD1 PARP2 PARS2 PAXBP1 PCCB PCDHGA2 PCYOX1 PDCL3 PER3 PFKFB3 PGK1 PGPEP1 PHF20 PHF20L1 PHLDA1 PHLDA2 PIEZO2 PKD2 PLAAT1 PLAAT2 PLPP3 POLDIP2 POM121 POMK POP1 POPDC2 PPFIA4 PPIL2 PRKAR1B PROCR PRPS2 PRSS23 PSMC2 PTGES PTPDC1 PTPN13 PTPN7 PUS7 PXYLP1 PYGM RAB42 RAD51C RALGPS1 RANBP3 RBM23 RBM4 RBM47 RBMX RECQL5 RFLNB RFXAP RGPD6 RGS9 RMND1 RNASE1 RNF213 RNH1 ROPN1L RPL10 RPL37A RPS4Y1 RPS4Y2 RUNDC3A S100B SAMD3 SASH1 SBF2 SCAMP4 SCD5 SCML1 SDS SEL1L SEMA4F SEPSECS SESN3 SGMS2 SH2D1B SH3BGRL2 SIGLEC11 SIPA1L3 SKA2 SKP1 SLAMF6 SLC10A7 SLC25A13 SLC35A3 SLC36A4 SLC37A3 SLC39A11 SLC4A1 SLC4A11 SLC67A1 SLC7A8 SLC9B1 SLF1 SLITRK4 SLPI SMAD2 SMC1A SMN2 SMOC1 SMTN SNX21 SNX7 SOX4 SPATA32 SPIN3 SPRY2 SREK1IP1 SRGAP2 SRPK1 SSH1 STAU2 STIM2 STRBP STT3A SYNM TACSTD2 TAF9B TBC1D9B TBCD TBX10 TBX6 TCAF2 TCEANC TCTA TDRD3 TEKT4 TEX101 TGM1 THAP5 THBS4 TIMD4 TLCD3B TMED6 TMEM135 TMEM169 TMEM245 TMEM25 TMEM38A TMPO TMPRSS13 TNFRSF11A TNIK TNS1 TOLLIP TONSL TOR1AIP2 TOX TPM3 TPRG1L TRAF6 TREM2 TRIB2 TRIM24 TRIM62 TRIM7 TRIP6 TRMT2A TSGA10 TSKS TSPYL2 TTC8 TUBB1 TUBB8 TUBGCP4 UBE2V1 UBE3B UGT8 UPK1A URB1 USF3 USP21 VAMP4 VIRMA VPS26C VSIG10L WBP4 WHRN WNT6 XRRA1 YTHDC1 ZBTB46 ZCCHC7 ZFP14 ZFY ZNF177 ZNF239 ZNF365 ZNF442 ZNF506 ZNF528 ZNF584 ZNF697 ZNF738 ZW10
